Gene lists read by software from the paper's tables and supplementary files (Rummagene). Names were converted to human gene symbols, whatever the organism studied; row order is not kept.

Genes (117): A1BG, ACTG1, ADAR, AK2, ALB, ALDH2, ALDH7A1, ANXA1, ANXA5, ATP1A1, ATP5F1A, ATP5F1B, CALD1, CALU, CANX, CCT2, CHKB, CKB, COL18A1, COPE, CORO1C, CTNNB1, CTSB, CTSC, DDX5, DSP, EEF1A1, EEF1D, EZR, FSCN1, G3BP1, GGH, GPI, GSN, H2AC14, HAPLN1, HNRNPA1, HNRNPA2B1, HNRNPAB, HNRNPDL, HSP90B1, HSPA9, HSPB1, HSPE1, IDH1, IGF2BP3, IPO5, ITGA2, ITGB1, KPNB1, KRT18, KRT19, KRT7, KRT8, LCP1, LGALS1, LIN28A, LMNB1, MAP1B, MDH1, MIF, MSN, MYH9, MYL6, MYL9, NASP, NID1, NID2, NUCLEOLIN, NUDT21, P4HB, PARK7, PDIA6, PDLIM1, PDLIM7, PFKP, PGD, PGK1, PGRMC1, PPIB, PPT1, PRDX3, PSIP1, PSPC1, PTBP1, RAB2A, RBMX, RCN1, RCN2, RDX, RPL23, RPL7, RPLP2, RPN1, RPS24, RPS7, S100A10, SERPINB9, SFPQ, SLC25A5, SLC2A1, SLC2A3, SLC3A2, SNRPD2, SRSF3, SSBP1, STOML2, TGM2, TNC, TPI1, TPM4, UQCRC1, VDAC1, VIM, XRCC5, XRN2, YWHAQ
Column: pone.0038532.s007.xls-Genes-Unnamed_1
Caption: enriched in proteins involved in cytoskeleton structure (Figure 3). These proteins are listed in **Table S5**  Classification of differentially expressed proteins according their protein classes. Table contains the class of each protein and also protein classes enriched in the every k-means clusters.(XLS)  Click here for additional data file

Paper: PMC3377673
